Paper: PMC6369366
Source: Rummagene, which extracts columns of genes from supplementary tables. Genes are given as human symbols even where the study used another organism, and not in the table's order.

Column: Table_2.docx-0-Name
Caption: (35) and the contig sequences for nine significantly expressed transcripts, and analyzed through qPCR (**Supplemental Table 2**)  Click here for additional data file
Genes (11): TUB B2M H2AC21 HSP90AB1 HTATIP2 RPS20 BLNK GAPDH IL6ST IL13RA2 HPRT1

Column: Data_Sheet_3.xlsx-Control_0v1-Unnamed_6
Caption: Lists of differentially expressed transcripts identified from abundance estimates using edgeR are provided in **Supplemental Data File 3**  Click here for additional data file
Genes (633): STT3B IGFBP6 CSF3 FABP6 RASD1 EDEM3 GNPAT SRRM1 BSDC1 TPRA1 CALB1 ZFHX2 AMPD2 CPED1 SMARCB1 NR1D1 DOCK8 LDLRAP1 CPXM2 TOX2 MRC1 SMYD4 MBTD1 ADTRP MBP NPR1 ALG8 ARRB2 EGFR SYCP3 RC3H1 HNRNPU CHD5 CPT1C MTBP PPCS AKR1C3 AP3D1 GULP1 NRBP1 NOSIP CXCR3 SLC52A3 CLSTN1 MIDN DOCK9 TIE1 XPO6 LECT2 FBXO3 CD53 NCBP2 HSPA9 RTCA LDHB IGFBP3 PDE4A CYCS P2RX4 MANF DHX15 SLA TRAP1 AEN P2RY2 ATP7A OSBP TF USE1 SART3 HSPB8 TLR2 TP73 CD81 PEX13 DDX3Y CUL4B PI4KA YLPM1 UBA1 HEY1 KAT2A WT1 MAP3K20 NOP10 UBE2M LMO3 APOB MRS2 FNDC3A FCRLA SOCS3 MACO1 NAT8 PPIH WDR46 NUMBL SCN4B PLIN2 KPNB1 DDX5 SHBG BACC1 STX11 ABCD2 NUCB2 UGDH APBA1 DEK KSR1 GSE1 POLR3E DUS1L STK38 CREM TEK AGRN BATF3 POLK FOXF1 FLNC OPRM1 DIP2C CRP MMP14 GSTP1 TET2 PRC1 GLDN MAP3K8 FFAR2 DKK3 DGAT1 HBA1 TLR5 ACSM3 UBE2C ASPG PIMREG HAUS8 CDK8 LIPE SGSM1 RGS12 ELF1 TTC9C ANK1 HEBP2 TOMM40 AP1S1 RHBG ASB13 EDIL3 BAAT DDIT4 KLF2 MBNL1 ASAH1 NDE1 MLEC NOC2L TEF HSPA5 EVI2A ABI1 FBLN1 PSMD4 RTL1 TBX20 DPP10 PDZD8 GGT5 ABCF3 EIF3F CAMLG DKC1 RCE1 CDCA4 MCAM PPP1R12A PID1 BIRC2 STRN3 MED14 SUOX NEFL NBL1 CRLF1 MLLT11 TMCC1 ST3GAL5 NOXO1 HTT SYNJ1 SNX10 STAT1 FRRS1 ARL1 CXCR4 ARAP1 MED4 KCNH2 TAP2 ACAP1 CIPC NEU3 RAB18 RIN1 PLK2 EVPL DDX17 MMP19 HTRA3 SASH1 ZNRF1 VWA1 MEIS1 C1QL4 CHID1 SLC44A2 MMRN2 ESPL1 PRDX4 BCL3 BMP4 SLC25A37 COL4A5 NFIL3 PTPRE GCNT4 BTG1 C1QC LIMA1 VDAC2 BARD1 RPN1 S1PR1 TFRC LIFR NCKAP1L ABCC3 EEF1D TSTD2 NPRL2 ITK ASPM GRB2 NFKB2 C1R STMN3 ALG11 ETV5 SNX14 RGS5 ACOD1 MOB1A GPSM1 LACC1 MIPEP NUCB1 CDC26 FBXO11 ORC2 HIF1A MIA3 FCRL5 DHX40 TYK2 ETS2 KLHL7 FOSL2 FAS AEBP1 CCL19 NEURL1 CHERP GMPPB MYLK TTYH3 STAG2 ICAM1 CXCL8 RFX2 SRPRB CNTN5 SHC2 SZT2 FN1 TRMT1 TRPM4 RGS7 PI16 CH25H MITF PELO MARF1 RBM15 LUC7L TOMM6 CDS1 PDE4B FKBP8 HELZ AMPD3 CEP55 VGLL2 HIP1 KALRN SGPL1 KCTD2 TKT CD40LG FBLN5 RARA ITIH6 BTBD2 PRSS3 MAX CDK17 KIF1C ATN1 TRAM2 PTAFR BNIPL GRB10 FBXW7 IL10 IMPG2 HNRNPM DSCAM PROX1 ACACA SAT1 ERVW-1 ZMYM1 FGF23 NACC2 ADH1A C1QL2 EPOR HAT1 RFFL RBM25 HOMEZ RIMS1 CHAF1A HIPK3 APLF PDPK1 SAA1 CENPL DSE ATP4A FKBP5 NECTIN3 ANXA6 AP1G1 DTL SLPI FSTL3 ITGAM SPSB1 CCR9 KCNJ3 HOOK1 VTCN1 PEG10 EHD1 ETFA RBMS2 APEH KLF9 COXFA4L3 SLC66A1 ANKK1 HCAR2 SUMF1 TOMM22 LGR4 ERAP2 BCAM SULF1 BAHD1 MOCOS BCO2 NLRP3 BRCA2 TESK1 MAPT SGMS1 TIMP2 RECQL4 CCBE1 CDC6 NIT2 KDM2A SORBS3 FLNA BCAT1 SVEP1 HGF CNPY2 TFDP1 DBF4B HBB ATP6AP2 BACH1 ERVMER34-1 GC LDB1 ACSL1 ARMC5 ATP6V1D RGS16 SAMD9 CCN4 UBA5 NAT10 IFIT5 KLF6 TACC1 DTNA ACKR4 MTM1 G3BP1 CARD9 GPC5 MMP15 SBNO2 CD276 MMP9 JAK1 SOCS1 PBRM1 CCN6 HDAC4 CXCL9 PRELP TPD52 DGCR8 PPP6R2 HECW1 HINT2 KMT2A AKT3 ETV1 WEE1 FNTB MBL2 FZR1 JUN CEBPD SPEN HPRT1 GPT CISD1 NAA25 GREM1 EXD2 RERE BRAT1 EDC4 MELK PRRC1 SCN2A MMP13 IDE MCM8 KLF11 RBM39 RER1 EEF2 CD38 PECAM1 SRSF2 LMF1 IL6 FIBIN HSBP1 WASHC1 SLC25A6 APEX1 TNIP2 CRTC2 ACVR1 ARSJ RGS6 PKD1 TMC6 PIGQ TP53 UBTD2 CBARP ALCAM CUL3 ADGRG1 ITPRID2 BAZ1A UBL7 RRAD AOC3 PIM1 RASA1 LMCD1 RAN NUP58 HDAC3 SYNE1 RNF34 CNGB1 CNPY3 RSAD2 NOL11 CD36 NLRC3 GOLT1B WDR83 FRYL HMCN2 CEBPB DUS4L BRAP HEY2 HEMK1 PTX3 SSBP2 ENPP1 TNFAIP6 SERPINF2 BATF PTPRF COPS5 TWIST1 CTBP2 NAA15 MAP4 EPGN MAG SHB SEPTIN10 SERPINE1 EPO GPA33 PGBD4 JKAMP SPIN1 CEP78 CHAC1 CD9 ZNF592 ACE CPAP PAK1 SOAT1 FMO2 STK36 CHPF2 MFAP4 TRAF3 ADD2 TANK RAB26 PRR5 EPHA2 LARP7 SEPTIN7 ACTC1 HDHD3 GPC1 PIAS4 GORAB DHX16 BROX ATF7 VMP1 TADA3 SNX27 P2RX5 KDM1A CGAS C3AR1 PRDM1 CALD1 PRSS16 NIP7 MIEF1 BRIP1 CRY1 INF2 EXO5 ACSS2 ASNS GLOD4 GPR84 ATF3 NFKBIA CANT1 U2SURP PIM2 CXCR1 ABCF2 EBF1 FXYD6 SETD2 CISH PCCA ANXA2 DCUN1D4 LENG9 SET CCL2 STAU1 PIF1 CDC42 PPP4R2 ATAD5 PABPN1 FOSL1 EDNRB CELF1 EHD3 IVNS1ABP KRTCAP3 RND3 TMC7 CLDN1 NRDC HSCB AIP HYOU1 VPS35 PHIP FLRT2

Column: Data_Sheet_3.xlsx-Control_1v2-HUGO
Caption: Lists of differentially expressed transcripts identified from abundance estimates using edgeR are provided in **Supplemental Data File 3**  Click here for additional data file
Genes (385): ZFAT APC COIL G3BP1 TUBGCP6 ITK SAA1 IL12B DAPK2 BRAT1 DSCAM DDX3Y PTPRF SRF MYC STUB1 RPN1 IKZF1 BTRC STRN RBM4 OPRM1 SLC66A1 EXOC1 DPP3 STT3B TPD52L1 ERVMER34-1 DAG1 SCN2A EPOR UBE2I GP2 GULP1 KDM4C PPTC7 CNTN5 FRK GSTM2 HERC1 GPSM1 NR1D1 TKT TSR3 RBM10 PGBD2 SMYD4 RBP1 SNX5 CCN1 CGAS KAT2A C3AR1 ENPP6 PTPRE MSTO1 TWIST1 PTF1A IHH BATF3 LPXN HIF1A CD55 AGFG1 ACACA TLR2 FKBP5 NAV2 PTX3 TACC1 SYNE1 MON2 TIMP2 ZNFX1 RRAGC ANXA2 MCM8 SLC44A5 SDC2 IPO7 WDR46 ARMC2 APLF NISCH GRINA MPRIP SASH1 BCAM IDE CHDH HCAR2 NARF ACSM3 ETFA ABCF3 PMS2 MFAP4 CRTC2 ANK1 GATA2 MBTD1 RGS7 NUMBL PHKG1 TIA1 ELP5 BATF MFNG FCHO1 BCL3 HSPB8 INF2 BNIP3 KLF6 TEK PDE4A MYLK LPIN2 HAUS2 WDR18 GCSH PRDM1 LDLRAP1 C1QC HECW1 JAK2 IFI44 HEY2 CLSPN APOH RGS1 PEX26 LAMA2 GBP7 SHC2 MBP PNPT1 RHBG ETV1 LMCD1 COPB2 SGSM3 SENP6 HSPA1A ARMC6 NCKAP1 ADH1A MGAT3 SYNRG RFESD RHPN1 DUS1L CHAD SPTBN1 MACO1 P2RX5 RECQL4 HDHD3 CKAP2 LPAR6 KLF2 RIN1 TFAP4 KMT2E SOCS3 CETP SERPINE1 CSPP1 GNPAT LMF1 PLIN2 NAT8 DYNC2I2 CTBP2 IGFBP6 NIT2 RPAP3 AGO1 NTF4 PDE4B MEIS1 MMP9 COL4A5 TMCC1 PRC1 ATF6 SOCS1 FCRL5 DHCR7 CSF3 MAFB DDX17 ALCAM FOSL1 CENPL BLVRB IGFBP3 KLC1 SUMF1 CCR7 DMPK BAZ1A BCOR SOAT1 RFX2 PBRM1 NECTIN3 TJAP1 SGMS1 SLC52A3 VEGFA HDHD2 FN1 SIN3A UCP2 ZNF592 MCRS1 RSRP1 KMT2B SGK2 APOD BTG1 ACTN2 HAUS1 NBAS CCR9 XRCC4 SCN1A ITPK1 RUNX1T1 MRS2 MED13 ABCD2 KLF13 CLSTN1 TESC CCNY CYTL1 KDM6B NUP50 HEBP2 RBBP6 IGLL1 DPM1 STX11 STK38 BRIP1 ENPP1 LIFR NEFL AHR ADGRG1 BRAP ACLY TNFAIP6 SGSM1 ST7 HBP1 NPRL2 NOP10 BMP4 EEF1D TSTD2 CCS DOCK8 PLK2 CNNM2 PDZD2 NUBP1 HEY1 NOL8 POFUT4 CREM MBL2 PIAS4 TBC1D32 CLIC2 CBS CRY1 RFFL PTAFR CSF3R NLRC3 SOCS6 SGO2 TADA3 NR4A1 RNF34 PHC1 COXFA4L3 NCBP2 KCTD2 VIPR2 CEBPG PECAM1 ARL4A DDX3X AMPD2 FBLN5 FRRS1 C1QL4 CRP MAP7 FNDC1 NFKB2 TMC6 ALG9 SART3 MIDN OPN3 PKD1 BRD3 LIMA1 ITM2A ZNF76 ESPL1 CPEB3 SYTL1 UBE2D2 GGT5 NUPR1 BACH2 MMRN2 ATAD5 DPH6 PDPK1 FFAR2 TRIM21 RGS5 SPSB1 MAGI2 P2RX4 TEX14 TIAM2 PAMR1 FOXF1 MYPN CH25H BARD1 ELMO2 RARA ODAD2 PRSS16 SZT2 CXCL8 MTHFS RORB XRN2 STK35 GPR84 TMOD2 MMP19 NOXO1 PDE8A AMFR RERE ALG3 HSPA9 STAR COQ8A CCL2 ENC1 CPSF4 DDIT4 RHO TESK1 RNF11 KCNH2 TF SRPX BTBD2 FBXL3 XPO6 PRRC1 CPT1C HBA1 HIP1 BAHD1 RASD1 PLCD1 ASPM TRAP1 RAN AEN MAG

Column: Data_Sheet_3.xlsx-Control_0v2-HUGO
Caption: Lists of differentially expressed transcripts identified from abundance estimates using edgeR are provided in **Supplemental Data File 3**  Click here for additional data file
Genes (121): TRUB1 STUB1 NLRX1 DTL EHD3 CPNE1 PRC1 HIBCH MAP4 CHDH NFRKB PTEN NRN1 ASPG ESPL1 SLC35C1 CD9 TOB2 GNPAT CD6 IDH3A PMS2 UCP2 TAL1 CCP110 OARD1 NOP10 SAA1 PLAT TRMT1 APOBEC3H ASPM ACAD8 PIGQ BRWD3 MCAM WDR46 DMXL1 CD276 RHPN1 HEY2 ETV1 TOX2 SLC52A3 GLMN DOCK9 HMCN2 ASZ1 WEE1 ATAD5 UBE2C WDR83 ABCD4 ALDH5A1 SYNJ1 ASPNAT MARF1 DEDD CCNY ARRB2 CRTC2 FKBP5 MAX SMPDL3A TYRP1 ADD1 ALG11 RBM10 ADGRE2 PHC1 HAUS2 E2F2 RERE CYTL1 CPED1 UBL7 NECTIN3 CCND1 DPM1 TUBGCP6 TXLNG URB2 LDB1 FRYL TXLNA ADAT2 TRIM28 HCFC1 PTGR3 MELK RGS21 GMIP ASGR2 STIP1 SVEP1 SGSM3 LRCH2 SMG9 HAUS4 RBM20 SENP6 PPIH CEBPA XYLT1 ARX XPR1 KDSR UHRF1 NAF1 RSRP1 TBC1D32 UIMC1 GRINA COPS7A CHD7 GON4L ADCY2 IPO7 PEG3 TAP2 HSPG2

Column: Data_Sheet_3.xlsx-Micro_1v2-HUGO
Caption: Lists of differentially expressed transcripts identified from abundance estimates using edgeR are provided in **Supplemental Data File 3**  Click here for additional data file
Genes (111): C3AR1 NR2C1 NAA15 PDPK1 ALPK3 PUF60 CD38 HELZ2 PIM3 DMBT1 ARPC5 RIOX1 CBX2 STOM CEP41 CBR1 MMP19 CASS4 BDP1 SSBP2 HABP4 UBA1 VPS4A TIE1 WNK1 XPO4 BAZ2B SCG3 TRERF1 NLRP1 TAGAP PEX13 RPAP3 YBEY IPO9 MMP2 FCF1 MVP HAUS5 DOCK6 PGBD2 BCOR TENM3 BCAM SPHK2 AASS SV2C RBM25 CARD8 ZMYM2 BRCA2 FHL3 KMO MFAP4 FASTK ALG11 LBH JAK1 DAPK3 SF3B1 HAT1 SART3 YIPF1 PIM1 IPO4 NUMA1 MIER1 PRR5 SAXO6 PCNA ELK3 OFD1 LRWD1 BPI RSF1 AP2A1 DDX3Y UTP20 VPS11 PDE4A KTI12 F11R MTMR3 SNX19 NLRC3 TAF2 VPS53 PTPRM ADNP AFF4 BACH2 CALU TBL1X BMP2K RBM39 YLPM1 SLC37A4 FLOT2 CLIP3 EHD3 TFDP1 EXOC5 MXD4 ATP6V0A1 IFI44 BLNK LMF2 CIAO2B CSTF2 KCNV2 NAT8

Column: Data_Sheet_3.xlsx-Micro_0v2-HUGO
Caption: Lists of differentially expressed transcripts identified from abundance estimates using edgeR are provided in **Supplemental Data File 3**  Click here for additional data file
Genes (120): ELK3 BAZ2B BRIP1 SERPINA1 FABP1 FMR1 ABL1 NLRC3 GPR68 KMO GRHPR ITPR1 SULT2B1 FKBP5 MED24 HABP4 ADRM1 HEBP2 FABP9 MXD4 APOC1 ANXA1 GRK6 CRP TUSC2 PCNA CTIF RTN1 TRRAP PIGQ CFHR1 AMBP ABHD6 C1QL2 ENPP4 ADM2 SRSF7 HMGA2 CENPI HMCN2 BLNK SDC2 C1R KMT2A RTN4 KASH5 BRCA2 GGA2 SSBP2 MTM1 RBM39 PSD CLIP3 TAPBP KNG1 MFAP4 THRB SLC51A ITIH4 GPSM1 ALDH18A1 BRD3 PRG4 ERVMER34-1 SLC25A37 APOB MYOF LRCH3 YLPM1 SV2C ITIH2 PNRC1 PFDN5 RDH5 SLC25A6 SP3 HNF1A EDNRB FETUB CLPX GFOD2 BBS4 ATG2A RRP1 ABCG1 SLC25A14 AGO2 CREM MON2 IGFBP2 TMOD2 LATS1 AIFM3 PGBD4 NARF GADL1 CEBPA GGA1 WHR1 GSTT1 ADH1A BMP2K DHX30 ABCC3 AHSG C1QL3 APOH MIOX MTMR3 ARX SETD2 HELZ2 PBLD DERL2 FHL3 C2 SERPINF2 CFB MRS2 EXOC5

Column: Data_Sheet_3.xlsx-MPR_0v1-HUGO
Caption: Lists of differentially expressed transcripts identified from abundance estimates using edgeR are provided in **Supplemental Data File 3**  Click here for additional data file
Genes (126): JUN GANAB HTD2 BTBD9 CXCL9 DPP3 PLAT RAB26 BANF1 GIT2 PURA FMO4 MASTL SVEP1 WIPF1 CLIC2 AASS U2SURP RAB2A N4BP1 ZMYM4 AGXT2 RBMX PIN4 AP3D1 DAPK3 BRIP1 TACC1 TLN1 TIA1 ARNT COX6A1 SAT1 MX1 OPRM1 ARPC5 CD28 GLDN ARAP2 JAK1 ISOC1 IFI44 EMSY GON4L CDKL2 ETFRF1 STIP1 CGAS ORC1 SAA1 UBR7 MRS2 GRB10 HDAC4 ATL3 UBTF XPO6 IFT46 TRIP6 LCP2 MAPK1 TTK HABP4 GDF5 SENP6 RHOG EXOC3 MYC VEZF1 EMID1 CD9 TRMT1 KMT2B NISCH AXIN1 ITPRID2 TUT7 PEX13 CDCA3 CEP83 CARD8 ADGRE2 COIL EVI2A EIF5B MCM9 CALD1 HEXD ELF1 CDK7 ETFA RRM1 FKBP5 RAB7A TLK1 SLC8B1 EPG5 SMC4 GBP7 MATR3 FABP7 CDC42 NOL11 FNTB CXCR1 SF3B1 ZFP91 HOOK2 NAIF1 MAGT1 KCNN4 DNMT1 SMARCB1 CEL ATXN2 UTY KTN1 DNM1L C1QL4 OARD1 ALG6 KLK2 CHD2 DLD TAF7 ORC2

Column: Data_Sheet_3.xlsx-MPR_1v2-HUGO
Caption: Lists of differentially expressed transcripts identified from abundance estimates using edgeR are provided in **Supplemental Data File 3**  Click here for additional data file
Genes (74): HIPK3 DNA2 PSMD5 XPO5 CSRP1 MBD5 LATS1 POLR3D SLC9D1 ANLN ADGRE2 TKT AKNA SLC49A3 SMC4 MED13 RFXAP FLI1 ATL3 TAF7 MCL1 NDE1 ATF1 CASP3 SACS GNAS CFDP1 IDE MDM4 MESD PNKP PUS10 XPO4 EBF1 AS3MT NLRP6 PCCB WHR1 GRK6 TPM1 ADPGK LRCH2 GPR34 ATG4A CILK1 RERE ICAM1 CPT1C ORC2 OSER1 ASGR1 IL10 RNF38 FICD KCTD5 ITPKA KDSR ENDOU STX6 PHB2 PRR12 HUWE1 GNPAT AKAP1 ASAH1 FMO2 MIB2 ERN1 OST4 PPM1H WT1 RBBP4 DOK1 GPBP1

Column: Data_Sheet_3.xlsx-MPR_0v2-HUGO
Caption: Lists of differentially expressed transcripts identified from abundance estimates using edgeR are provided in **Supplemental Data File 3**  Click here for additional data file
Genes (87): VGLL4 NXPE3 SLC9D1 LMF1 PPM1H ORC1 KMO MYO6 FUBP3 LTBP1 TBX3 CASP3 HEXB CLINT1 BSDC1 RBBP4 HCN1 SRF DPP3 UBXN4 ANXA1 FUBP1 RFK SMDT1 DPP9 SRP72 HEXD PMS2 RXRA APOD NEO1 U2SURP EIF2D WDR12 HSPA5 ANLN BCAS2 PPP6R2 IL2RG ENPP6 IFT22 SFXN1 ESYT1 JKAMP AMFR CENPK ACSL6 SP2 ENDOU SSBP2 RAB10 TIA1 LRCH3 U2AF2 OSER1 CECR2 DMXL1 NTNG1 ITPK1 KTI12 C2CD3 DHDDS KAT6A PUS10 SENP6 RFC2 DDX5 CBX7 TLE5 ABR UTY ZFPL1 KDM1A TINF2 INO80 PLIN2 NCOA3 TMEM259 AFF1 HAUS2 NRBP1 CILK1 AGO1 ATG4A RRM1 IP6K2 PPP4R1

Column: Data_Sheet_3.xlsx-T_1_CvM-HUGO
Caption: Lists of differentially expressed transcripts identified from abundance estimates using edgeR are provided in **Supplemental Data File 3**  Click here for additional data file
Genes (364): PRR5 OXSR1 FLRT2 ERVMER34-1 DHDDS DRP2 SOCS3 CLDN1 ADNP ELK3 EXOC5 OPA3 PLD3 TNIP2 SNX14 MBL2 ADH1A DIP2C APLF BET1 UHRF1 MMRN2 RBMS2 SKAP2 FFAR2 PDGFB PPP1R12A GPC1 LMCD1 COG3 BATF PECAM1 RFX2 PRDM9 DGAT1 GSE1 C1QC IVNS1ABP HUWE1 PHIP MXD4 IGFBP6 RTN3 CEP83 RHOU HSPA1A FKBP5 KCNH2 EDC4 DDX3X TLN1 ACACA SLC52A3 KCTD5 SRPX KDM6A BAHD1 WIPF1 NT5M RRAD CTBP1 MYC SLC66A1 PPM1H GORAB COPS5 AGFG1 CXCR1 FLT3 PTPRE ABCD2 HGF NADK CCR4 LIMA1 BNIP3 KTI12 RNF31 MCAM DHX40 BUB1 MCEE CARD8 PIM2 FXYD6 KCNN4 SLC25A6 MIER1 CXCL9 MMP13 MLLT11 MFAP4 BPI DMBT1 BAZ1A CLMP HIP1 PLIN2 FLNA SKIC3 EBF1 DCAF4 SYTL1 RGS16 APBB1 CYTH3 CRP MMP9 HECW1 KMT2E FSTL3 RASD1 PDK1 DSCAM PIGN TBX20 XRN2 MTPN ATP6V0A1 S100B GLDN ARF4 SERPINE1 ARFGEF1 CDK17 DGUOK PRSS16 HMCN2 HTRA3 STAG2 DDIT4 FOXP1 BCAM KRTCAP3 AP1G1 GFPT1 GPR84 MTG1 SAA1 MPRIP HMMR ERH GDPD4 CTDP1 P2RX4 HINT2 MCM8 POLH LACC1 PCCA COL4A5 DOCK8 RAN NFRKB DHX34 OLA1 RND3 RNF25 CCL19 CD82 SCN2A LMNB1 RNF34 MTMR3 FKBP4 NLRP3 RPN1 BCO2 SLPI ACOD1 CTSV TNFAIP6 PLCG1 MLEC WHR1 FOXF1 RGS12 PI4KA CREM NOP10 PPP6R2 XPO6 BACH2 ATF3 CCR9 MMP19 BEND3 CEP70 CHD5 BATF3 PAMR1 FBLN5 C3AR1 MAP3K20 CCL2 PIM1 FZR1 AHR PRC1 PBRM1 FLOT2 CD276 NOL11 MANEA HEY1 DUS1L HAT1 WDR48 PKN1 IFI44 PDE4A PHB2 PTPRF DACT1 KALRN NLRC3 PLK2 N4BP1 PREX1 NCOR1 NECTIN3 ADGRG1 VWA1 EBNA1BP2 BRAP MMP14 MPP2 PRDM1 SUMF1 TMCC1 FGL2 ASTE1 IGFBP3 EIF3K PTAFR INF2 BRD3 RGS1 IL10 CXCR3 ATF1 SMARCB1 EEF1D BCL3 HCAR2 JUN PIAS4 GRINA ZNF592 SASH3 PLOD1 IDE ITGAM FOSL1 ETV1 CLSTN1 ACSM3 TKT PDZD8 CDK8 MAGI2 NPR1 HNRNPU C1QL4 CNTN5 TSTD2 GPBP1 LDLRAP1 SULT2A1 TLR5 ALG3 TIMP2 PI16 PSMD7 AEN KAT6A SLC44A1 EPO PMS2 CD9 BTBD9 CERS2 DPP3 ODAD2 FN1 GC GSDME HCFC1 CSF3 HDHD5 GBGT1 PEG10 RCCD1 LECT2 NCBP2 CETP ST3GAL5 ALK TOMM22 REXO4 STT3B HMGB3 NOXO1 NET1 FNDC1 MCCC2 MBTD1 PTF1A CXCL8 FBXW4 IPO9 NARF EXT2 GCSH TRAF3IP2 TRAP1 MYPN STK38 GGT5 RFFL RBP1 MATR3 FRRS1 RAB26 MRS2 EBPL TIE1 SHBG TINF2 TMC6 DYM WWOX DTNA SGMS1 DDX3Y MACO1 ACKR4 CD38 NOSIP COG6 TMF1 VGLL4 ITIH6 MATN2 UBA1 CH25H ANKS3 COQ8A DHX16 ZZZ3 BMP4 DMXL1 TRERF1 HSPG2 TLR7 RGS5 PLRG1 ZNRF1 HEBP2 KCNE4 LUC7L DDX17 PLPP3 RBBP6

Column: Data_Sheet_3.xlsx-T_2_CvM-HUGO
Caption: Lists of differentially expressed transcripts identified from abundance estimates using edgeR are provided in **Supplemental Data File 3**  Click here for additional data file
Genes (54): KTI12 TMEM259 LAMC3 NAF1 VRK3 TUBGCP6 SSBP2 OFD1 PEX13 PHC1 NLRP1 ATAD5 CASS4 BRWD3 DCUN1D1 NLRX1 STOM BRIP1 CPSF4 RBM39 ANO4 BLNK PPM1H STIP1 TPT1 PCNA COG2 CPEB3 EHMT1 STRN SGSM3 ADM2 PGBD2 YLPM1 CRTC2 KMT5A BDP1 PREX1 TPST1 IPO7 PRDM2 UCP2 DDX3Y UHRF1 SPMAP2 CLINT1 RBM10 ARPC5 HERC1 DERL2 CLIP3 NLRC3 HOOK2 SYNRG

Column: Data_Sheet_3.xlsx-T_0_CvMPR-HUGO
Caption: Lists of differentially expressed transcripts identified from abundance estimates using edgeR are provided in **Supplemental Data File 3**  Click here for additional data file
Genes (72): COTL1 KCNN4 SKA3 BTBD2 KIZ PLIN2 LBH MBNL1 ESYT1 KLF6 DPP10 ERAP2 TRMT1 ASPM TTC9C GON4L MCM9 HIPK3 E2F2 LIMD1 EDEM3 ELP6 RBM23 NLRP1 LCP2 RND3 PRR12 NAT14 SLC44A4 GREM1 U2SURP FUBP3 TRAK2 EIF3L DLG5 MEPCE SYNJ1 FRYL TRAF3 SAA1 PMS2 CRTC2 SENP6 ENDOU NAT10 NKAP NCOA4 ACSM3 CDCA3 TTC31 WDR83 SRP72 PCCA PCGF6 N4BP1 ADD1 PHF6 THRB HELQ KLK2 KDM1A CEL WDR90 GFI1 LATS1 ORC1 NDE1 MAPT TOMM20 RECK TUT7 RTCB

Column: Data_Sheet_3.xlsx-T_1_CvMPR-HUGO
Caption: Lists of differentially expressed transcripts identified from abundance estimates using edgeR are provided in **Supplemental Data File 3**  Click here for additional data file
Genes (75): MMP9 KLF6 WIPF1 PRC1 SLC52A3 CHERP MBTD1 AP2A1 LECT2 TOP1 MED13 TANC2 HCAR1 GATA2 MPI PTPRF SUMF1 OFD1 MMRN2 CCL2 SNX14 MACO1 DENND11 PMS2 SOCS3 DSN1 HABP4 NOL8 NFRKB COPS5 CTDP1 HSPA5 CCDC59 CDK8 SYNE1 KPNB1 LDHB SCN2A MXD4 MCAM DDX17 NOP10 MBL2 HEBP2 MOB1A ILF3 CDV3 CD9 DDX3Y RND3 GBP3 EMID1 STT3B MCL1 FLI1 SULT6B1 NCKAP1 RAN ARL5B EBF1 SAMD9 LMAN2 CALU SLC49A3 NAT8 FKBP5 P2RX4 GIT2 ABCA2 STX12 GGT5 CHD2 PSME3 CXCL12 SMC5

Column: Data_Sheet_3.xlsx-T_0_MvMPR-HUGO
Caption: Lists of differentially expressed transcripts identified from abundance estimates using edgeR are provided in **Supplemental Data File 3**  Click here for additional data file
Genes (59): MNT AHSG PKN2 PCNA SENP6 EEF1B2 RUFY3 SF3B1 OGFR FCRLA ALCAM RRAGC NLRC3 NBAS APOB RFC2 ENKD1 THRB TPD52L1 KLK2 TET3 PTK2 CRIPT TOB2 CDC26 MBNL1 AIMP2 FYRD1 FUT8 HIPK3 HDAC4 PRR12 LRCH3 DERL2 ENDOU FRYL KNG1 PREX1 AASS CLNK ABR WIPF1 ANLN XRCC6 AMPH RTP2 NUFIP2 TRERF1 RNF25 TRAK2 CD9 BTBD1 ARL4A UFL1 ORC1 SLC44A4 DDR2 C3AR1 ASCC2

Column: Data_Sheet_3.xlsx-T_1_MvMPR-HUGO
Caption: Lists of differentially expressed transcripts identified from abundance estimates using edgeR are provided in **Supplemental Data File 3**  Click here for additional data file
Genes (56): FUT8 EEF1B2 PREX1 RNF25 NLRC3 AMPH CDC26 CRIPT SENP6 TRERF1 ORC1 RTP2 NBAS OGFR FCRLA CLNK ANLN AIMP2 C3AR1 TET3 THRB HIPK3 BTBD1 FYRD1 PCNA PTK2 TOB2 ABR PKN2 ASCC2 ENDOU TRAK2 FRYL RRAGC PRR12 LRCH3 RFC2 DERL2 RUFY3 KLK2 MBNL1 ALCAM HDAC4 XRCC6 UFL1 NUFIP2 DDR2 ENKD1 TPD52L1 WIPF1 SF3B1 CD9 MNT AASS SLC44A4 ARL4A
